Source: Rummagene, which extracts columns of genes from supplementary tables. Genes are given as human symbols even where the study used another organism, and not in the table's order.

Genes (767): ABAT, ABCA1, ABCB1, ABCD1, ABHD3, ABTB1, ACADM, ACAP1, ACP5, ACTG1, ACTN4, ACTR3, ADA2, ADAM12, ADAM28, ADAM8, ADAMTS12, ADAMTS3, ADCY9, ADGRE1, ADGRE3, ADRM1, AHCYL1, AHCYL2, AHNAK, AHSA1, AICDA, AIF1, AIM2, AKNA, AKR7A3, AKT3, ALCAM, ALDH1A2, ALDH3A2, ALDH9A1, ALOX15, AMPD2, AMT, ANK1, ANKRD22, ANXA5, APOBEC3A, APOL3, AQP3, AQP9, ARHGAP10, ARHGAP15, ARHGAP25, ARL1, ASB2, ASGR1, ASGR2, ATIC, ATM, ATP10D, ATP5F1A, ATP5F1B, ATP5MG, ATP6V1A, ATP6V1B2, AXL, B3GALNT1, B3GALT2, B3GAT1, BACH2, BASP1, BBS12, BCL11B, BCL2, BCL2L1, BCL6, BIRC3, BIRC5, BLK, BMI1, BRIP1, BST1, BST2, BTN2A2, BTN3A2, BTNL8, BZW2, C1GALT1C1, C1QB, C1QC, C1orf162, C1orf54, C2CD4A, C2CD4B, C3AR1, C5AR2, C5orf15, CA2, CALD1, CAMTA1, CAPG, CAPZA1, CARD8, CASP3, CASP5, CASQ1, CAVIN2, CBX6, CCDC88A, CCL1, CCL13, CCL14, CCL18, CCL20, CCL21, CCL23, CCL26, CCL3L1, CCL3L3, CCL4, CCL5, CCNA1, CCNA2, CCNB1, CCR2, CCR5, CCR7, CCR9, CCT6B, CD101, CD109, CD14, CD151, CD160, CD180, CD19, CD1D, CD2, CD200, CD207, CD209, CD22, CD27, CD300E, CD300LB, CD300LF, CD302, CD33, CD36, CD37, CD38, CD3D, CD3E, CD3G, CD4, CD40, CD47, CD48, CD52, CD53, CD55, CD59, CD6, CD63, CD68, CD69, CD7, CD70, CD72, CD79B, CD83, CD84, CD86, CD8A, CD96, CDA, CDC25C, CDC5L, CDC7, CDH2, CDH3, CDHR1, CDK5, CDK5R1, CDKN3, CEACAM3, CEACAM8, CEBPA, CENPF, CETN3, CFHR3, CFL1, CFLAR, CFP, CHRM3, CHST12, CHST15, CLCN5, CLEC10A, CLEC17A, CLEC1A, CLEC4A, CLEC4C, CLEC5A, CLEC7A, CLEC9A, CLIC2, CLIC3, CLTB, CMA1, CMKLR1, CNPY3, CNPY4, CNR1, CNR2, COL23A1, COL4A1, COL4A4, COL5A3, COX7A2L, CPA3, CPM, CR2, CREB1, CREB3L4, CREB5, CRTAM, CRTC2, CRTC3, CRYBB1, CSE1L, CSF1, CSF1R, CSF2, CSF2RA, CSF3R, CSNK2A2, CSRP2, CSTA, CSTB, CTBS, CTPS1, CTSD, CTSG, CTSS, CTSZ, CXCL1, CXCR1, CXCR2, CXCR4, CXCR6, CYBB, CYLD, CYP27A1, CYP27B1, CYRIA, CYTH1, DAB1, DAB2, DACH1, DAPK1, DAPK2, DAPP1, DARS1, DAXX, DAZAP2, DBNL, DCAF12, DDX17, DDX55, DEPDC5, DGKH, DHFR, DLC1, DLEU7, DLL4, DNAJC12, DOC2B, DOCK9, DPP4, DPYD, DRC2, DUSP14, DUSP2, DUSP6, DYNLL1, DYRK2, EGR3, EIF1, EIF3M, EIF4A1, ELMO2, ELMOD3, EMP1, EMP3, ENC1, ENG, ENPP1, ENTPD5, ERBB3, ESCO2, ETS1, EVI5, EXO1, EXOC6, EXOSC9, EZH2, F11R, F12, F13A1, FABP1, FABP5, FADD, FASLG, FBXO30, FCAR, FCER1A, FCER1G, FCGR1A, FCGR2A, FCGR2B, FCGR2C, FCGR3A, FCGR3B, FCN1, FCRL1, FCRL2, FCRL3, FCRL4, FCRL5, FCRL6, FCRLA, FERMT3, FES, FFAR2, FGF18, FGF2, FGF7, FKBP4, FLT3LG, FN1, FOSB, FOSL1, FOXP3, FPR1, FPR2, FRAT2, FRMD4A, FST, FSTL1, FTL, FUCA1, FURIN, FUT4, FUT5, FYN, FZD2, FZR1, GAB3, GABARAP, GASK1B, GATA2, GATA3, GATM, GBP3, GDE1, GEMIN6, GFPT2, GIPR, GLIPR1, GLS2, GLUD1, GM2A, GMPR, GNAI1, GNG7, GNLY, GPR137B, GPR18, GPR183, GPR25, GPR27, GPR65, GPRC5C, GPSM3, GPT2, GPX1, GRB2, GREM2, GRIN1, GSS, GSTA4, GUSB, GZMA, GZMH, GZMK, GZMM, HAL, HAPLN3, HAVCR1, HDAC9, HDC, HDGFL2, HELLS, HEY1, HIGD1A, HIVEP2, HK3, HLA-DMB, HLA-DOB, HLA-DPA1, HLA-DPB1, HLA-DQA1, HLA-DQA2, HLA-E, HNMT, HOXA1, HRH1, HS2ST1, HS3ST1, HSD11B1, HSPA4, HSPA6, HSPB6, HTR2B, HUNK, HVCN1, IARS1, ICAM2, ICAM3, IDH3A, IFI16, IFITM2, IFT80, IGF1, IGF2, IGFBP5, IGSF6, IKZF1, IL10RB, IL12A, IL17A, IL17C, IL17F, IL17RA, IL17RC, IL17RE, IL18BP, IL1RN, IL21R, IL23A, IL26, IL2RB, IL32, IL34, IL3RA, IL4R, IL5RA, ILDR1, INKA2, INPP5F, IRAG2, IRF1, ISM2, ITGA2B, ITGA4, ITGA9, ITGAL, ITGAM, ITGB1, ITGB2, ITGB4, ITIH2, ITK, IVNS1ABP, KANK2, KDM4C, KIF11, KIR2DL1, KIR2DL2, KIR2DL3, KIR2DS1, KIR2DS2, KIR2DS4, KIR2DS5, KIR3DL1, KIR3DL2, KIRREL3, KLF5, KLHL21, KLHL7, KLRC1, KLRF1, KLRG1, KNTC1, KRT23, KRT80, KRT86, L1CAM, LAIR2, LAMC1, LAMP2, LAMP3, LCK, LCORL, LDB3, LGALS1, LGMN, LILRA5, LILRB5, LIME1, LIPA, LMNB1, LONRF3, LRP1, LRRC32, LRRC42, LSP1, LST1, LTC4S, LTK, MAGED1, MAK, MAN1B1, MAPK7, MARCKSL1, MARCO, MBP, MC5R, MDH1, METRNL, METTL21A, MFAP3L, MGAM, MICA, MICAL3, MICB, MINPP1, MLST8, MMD, MMP12, MMP15, MMP25, MNDA, MOCOS, MPL, MPZL1, MRC1, MS4A1, MS4A2, MS4A6A, MSRB1, MYC, MYL6B, NAA16, NCAM1, NCF1, NCOA4, NCR1, NCR2, NDUFB9, NEFL, NFATC2IP, NFKBIA, NIBAN3, NKG7, NME8, NOL11, NOS2, NOTCH3, NPL, NR4A3, NRP1, NRP2, NTRK1, NUCB2, NUF2, OFD1, OGT, OSBPL1A, P2RX5, P2RY10, P2RY14, PARVG, PDCD1, PDCD1LG2, PDCD6, PDE4B, PDE6C, PDGFRL, PDIA4, PDPN, PELO, PGGHG, PHLDA1, PHRF1, PIK3IP1, PILRA, PKD2L2, PKM, PLA2G4A, PLAU, PLEK, PNOC, PNPLA6, PORCN, PQBP1, PRC1, PRDX1, PROK2, PRSS23, PSAP, PSAT1, PSMC4, PTGDR2, PTGER2, PTGES2, PTGIR, PTGS1, PTGS2, PTRH2, RAB1A, RAB27B, RAB38, RAE1, RAET1E, RALB, RARA, RBMS3, RCSD1, RDX, REPS1, RETNLB, RETREG1, RGS1, RGS16, RHOA, RNASE2, RNASE3, RNF125, RNF128, RNF141, RPL37A, RPS24, RPS7, RPS9, RRAGD, RRP12, RTKN2, RUBCN, RUNX2, RYR1, S100A12, S100A4, S100A8, S100A9, SAMSN1, SAV1, SCG2, SDCBP, SEC14L1, SELE, SELL, SELP, SERTAD2, SETD7, SFXN3, SH2D6, SH3KBP1, SIGLEC1, SIGLEC10, SIGLEC14, SIGLEC5, SIGLEC6, SIGLEC7, SIGLEC8, SIGLEC9, SIK1, SIRPA, SIRPG, SIT1, SKAP1, SLA, SLAMF9, SLC15A3, SLC18A2, SLC25A37, SLC35B3, SLC6A4, SLC7A7, SMAD4, SMCO4, SNURF, SORL1, SOX5, SP100, SPCS3, SPIB, SPP1, SRA1, ST3GAL6, ST8SIA4, STAB1, STAC, STAP1, STAT5A, STAT5B, STEAP4, STX4, SYNM, TACSTD2, TAGAP, TAL1, TBX21, TCL1A, TEX264, TFEC, THBD, THUMPD2, TIGIT, TIMM13, TIPIN, TLR8, TLR9, TMBIM6, TMED2, TMPRSS3, TNFAIP2, TNFRSF10C, TNFRSF11A, TNFRSF17, TNFRSF1A, TNFRSF6B, TNFSF14, TNIP2, TOGARAM2, TOX4, TPK1, TRADD, TRAF1, TRAF3IP2, TRAT1, TREM1, TREM2, TREML1, TREML4, TRIB2, TSLP, TXNIP, TYRO3, UBA52, UBASH3A, UBD, ULBP1, UPK3A, UPP1, UQCRB, USP9Y, VCAM1, VIM, VNN1, VNN2, WIPF1, WNT5B, XPO6, XRCC6, YBX2, ZAP70, ZCCHC2, ZCRB1, ZEB2
Column: pone.0293447.s003.csv--Metagene
Caption: that 21 kinds of immune cell scores were significantly higher in PCOS (Fig 5A, **S1 Table**)  Gene set of 28 immune cells.(CSV)  Click here for additional data file

Paper: PMC10602247
